Gene lists read by software from the paper's tables and supplementary files (Rummagene). Names were converted to human gene symbols, whatever the organism studied; row order is not kept.

Genes (10): E2F1, CENPA, FOXM1, ZNF695, ZFP69B, MYBL2, ZNF367, ZNF878, PA2G4, HMGA1
Column: 10565_2025_10128_MOESM1_ESM.docx-21-TF

Paper: PMC12894199
